Paper: PMC11334864
Source: Rummagene, which extracts columns of genes from supplementary tables. Genes are given as human symbols even where the study used another organism, and not in the table's order.

Column: main.nxml-Table_2-Outcomes
Genes (8): TNFSF10, VEGFA, CCL2, IL6, IL9, IL18, IL4, IL17A
